Paper: PMC9459009
Source: Rummagene, which extracts columns of genes from supplementary tables. Genes are given as human symbols even where the study used another organism, and not in the table's order.

Column: Table1.XLSX-table_S2-Table_S2_Results_of_Pearson_correlation_analysis_of_lncRNA_and_EMT_signature_genes_based_on_TCGA_dataset
Caption: Click here for additional data file
Genes (173): PPIB, CALD1, SPOCK1, SERPINE1, TGM2, GJA1, COLGALT1, MCM7, COL4A1, LOX, CAP2, MFAP5, LAMA2, PMEPA1, COL1A2, BGN, TGFB1, RGS4, EFEMP2, CDH6, ENO2, PDGFRB, SDC1, COL5A2, DPYSL3, FN1, CADM1, MSX1, COL11A1, RHOB, GREM1, CXCL8, GADD45B, COL1A1, CRLF1, VCAN, MATN2, ITGAV, PLOD1, FBLN2, FLNA, COL3A1, FBLN5, MXRA5, CAPG, VEGFA, GPC1, ITGA2, LUM, IL6, DCN, ITGA5, COL8A2, COL7A1, BASP1, MYLK, DAB2, MMP2, HTRA1, ITGB1, TGFBR3, SFRP4, FUCA1, PLOD3, TAGLN, LAMA3, TNC, LGALS1, VCAM1, CTHRC1, SFRP1, SPP1, SNAI2, LRP1, MEST, FBN2, ADAM12, NOTCH2, THBS1, SGCB, ITGB3, COL6A2, OXTR, SDC4, IGFBP3, FERMT2, COL5A1, LOXL2, GLIPR1, FSTL3, FOXC2, FMOD, GPX7, WNT5A, GAS1, ACTA2, COL12A1, TIMP1, THY1, COL6A3, PDLIM4, IGFBP2, MMP14, CXCL1, TNFRSF11B, IGFBP4, POSTN, FAP, TNFAIP3, CD44, CDH2, COL16A1, NTM, BMP1, SAT1, FAS, WIPF1, INHBA, ABI3BP, SGCG, MGP, TIMP3, PTHLH, LAMA1, FGF2, COL5A3, PLOD2, FZD8, FBN1, GEM, COL4A2, COPA, CDH11, QSOX1, GADD45A, TPM4, CALU, APLP1, ITGB5, EDIL3, CXCL6, MAGEE1, NNMT, FSTL1, LAMC1, SLIT3, BDNF, VIM, CXCL12, PMP22, LOXL1, AREG, PCOLCE, SLIT2, PLAUR, PVR, P3H1, CCN1, EMP3, DST, MATN3, TPM1, ANPEP, PTX3, TNFRSF12A, NID2, FBLN1, SERPINH1, JUN, DKK1, VEGFC, SNTB1, ECM2

Column: Table1.XLSX-table_S3-Table_S3_Results_of_Pearson_correlation_analysis_of_lncRNA_and_EMT_signature_genes_based_on_CGGA1_dataset
Caption: Click here for additional data file
Genes (151): SERPINH1, BASP1, ACTA2, RHOB, SLIT3, FLNA, LAMA2, GADD45B, FSTL1, COL1A1, SGCB, GJA1, COL11A1, IGFBP4, CDH2, LAMA1, COL4A1, IGFBP3, MYL9, CTHRC1, MAGEE1, GEM, PLOD2, VIM, EFEMP2, CALU, LGALS1, LOX, VEGFA, THY1, PMEPA1, SLIT2, SFRP4, TNC, IGFBP2, PVR, FAS, CAPG, COL16A1, DPYSL3, TNFAIP3, FBLN5, TFPI2, TGM2, ADAM12, SERPINE1, MSX1, CAP2, IL15, SNTB1, GPC1, TPM2, COL6A2, PCOLCE, GPX7, TAGLN, LAMC1, LUM, EDIL3, FN1, TGFBR3, COLGALT1, ITGB1, PRRX1, FGF2, SAT1, MEST, TNFRSF11B, RGS4, POSTN, LOXL2, COL6A3, COL8A2, ECM2, CALD1, ID2, CRLF1, FSTL3, PCOLCE2, ENO2, EMP3, BGN, TPM4, DAB2, PTX3, PPIB, TGFBI, WIPF1, SDC1, MYLK, IL32, LOXL1, COL1A2, PFN2, PLOD3, MMP14, GREM1, TNFRSF12A, JUN, MATN2, FERMT2, WNT5A, NID2, ITGA5, DST, PDGFRB, GADD45A, SPP1, CDH11, CDH6, DCN, ELN, VEGFC, MGP, CD59, MMP2, VCAN, APLP1, CXCL12, FMOD, PLOD1, FBN1, ITGA2, FAP, GAS1, NNMT, ABI3BP, MCM7, PMP22, NTM, TIMP1, VCAM1, FUCA1, COL12A1, ITGB5, PLAUR, ANPEP, TGFB1, CD44, PDLIM4, THBS1, COL5A3, GLIPR1, FOXC2, COL4A2, COPA, SFRP1, NOTCH2, COL5A1, COL5A2, COL3A1

Column: Table1.XLSX-table_S4-Table_S4_Results_of_Pearson_correlation_analysis_of_lncRNA_and_EMT_signature_genes_based_on_CGGA2_dataset
Caption: Click here for additional data file
Genes (155): FGF2, SFRP4, ITGB1, COL7A1, CAP2, COL12A1, PDLIM4, ITGB5, SERPINH1, FAP, TIMP1, MATN3, JUN, SDC4, VCAM1, SNTB1, ECM2, MSX1, ADAM12, TNFAIP3, CALD1, LRP1, FZD8, DAB2, SGCB, SAT1, FLNA, MXRA5, TNFRSF11B, COL1A2, LAMC1, BMP1, EMP3, IGFBP4, COL3A1, COL8A2, SNAI2, FOXC2, EFEMP2, COL5A2, CDH6, COL16A1, SERPINE2, CAPG, PLOD2, TPM2, ELN, TNFRSF12A, LAMA2, PPIB, NT5E, MAGEE1, MMP14, IGFBP3, FUCA1, COL11A1, TNC, MMP2, FSTL3, FN1, COL1A1, SGCD, ABI3BP, GADD45B, NOTCH2, DST, LOXL2, COL5A3, LUM, CD59, CALU, ID2, WIPF1, COLGALT1, VEGFA, FERMT2, MGP, DPYSL3, MFAP5, THBS2, APLP1, PFN2, SPARC, GAS1, PDGFRB, IL32, PCOLCE2, GREM1, COL5A1, BASP1, COL6A3, FMOD, SLIT3, LAMA3, SERPINE1, PTX3, RHOB, LOXL1, ITGAV, TGFBR3, RGS4, COPA, GJA1, COL6A2, VEGFC, THY1, EDIL3, PCOLCE, MEST, SPP1, CDH2, PLAUR, FBN1, WNT5A, ENO2, ITGA2, SCG2, NTM, FAS, NNMT, CXCL12, IL15, INHBA, LOX, SLC6A8, GLIPR1, CADM1, TGFB1, PRRX1, PVR, COMP, TIMP3, ITGA5, TPM4, SLIT2, FBN2, MCM7, PMP22, FBLN1, FSTL1, MYLK, NID2, CDH11, MATN2, TGM2, SFRP1, BGN, GPX7, TGFBI, VCAN, PLOD3, THBS1, TFPI2, GADD45A, SPOCK1

Column: Table1.XLSX-table_S6-Table_S6_Differential_genes_based_on_EMT_stratification
Caption: Click here for additional data file
Genes (1018): CPLX2, TRIM67, NFE2L3, KIAA0040, DENND2D, SCRT2, ADGRE1, IQGAP3, STRA6, PTX3, TGFB2, SLC8A2, IGF2, RPH3A, CAVIN1, E2F7, HLA-DMB, HJURP, SLC6A17, CHODL, GSX2, NNMT, SULT4A1, NTS, TFPI, RUNX1, HSPB6, DGKK, MMEL1, PDCD1LG2, EME1, HSD17B3, ASPN, GABRA3, UNC13C, PCDHA1, KIF4A, PDLIM4, GNG5, CFAP52, METTL1, ECM2, ADAMTS3, AKNAD1, ENPP1, ESCO2, PHLDA2, TKTL1, GADD45A, TTC34, INSM2, C8orf34, RGS4, IQGAP1, TCEA3, APOBEC3G, GABRA1, CNTN6, FAM180A, CNGA3, DPP4, CHRM4, NID2, GZMH, GNG3, TSTD1, XRCC2, CCDC8, TNC, TNFRSF12A, SRRM4, MICB, EPCIP, HS3ST3B1, CHST6, MAP3K19, SPEF1, HLA-DMA, HAPLN1, KIF15, PLK1, MMP19, SYNGR3, CHRNA9, GPNMB, CUX2, BCL2L12, SLC11A1, G6PC2, BUB1B, PHF24, SYNPR, KIFC1, IGF2BP2, HOXA11, PRR15, SNX20, CACNG2, GRIN2B, PRICKLE3, TROAP, HOXA7, HTRA3, FREM2, COL8A1, RAB34, HOXB7, S100A6, MARCHF4, EMP1, CYP21A2, NEFM, DOC2A, APOBEC3C, SHOX2, GABRB3, H3C10, MAP3K7CL, DCDC2, TXLNB, SPATA6, RAB3C, SEPTIN14, SEZ6L, CFAP73, ADAMTS7, BUB1, PACSIN1, SYNC, GALNT3, AURKB, G0S2, FRMPD4, CFAP45, ZIC5, CENPF, ASF1B, SACK1D, CACNG3, FMOD, CYP4F12, KCNJ11, LYPD8, ITPRIPL1, NCOR2, HLA-DQA1, CFAP100, SPA17, CYTL1, RAD51AP1, CELF4, SLC7A14, SLC6A7, PHEX, FRRS1L, GPR27, DNAJC22, C6orf141, GPR26, CSTA, GRIN3A, HLA-DPB1, LAMB1, ACTG2, RDH5, PKIB, C4orf50, KRT18, ORC1, PLP2, SPP1, NEIL3, SLFN13, GBP5, HIPK4, CAMK2A, NOG, TTC12, DIRAS3, RASSF9, XKR8, PPIC, LEFTY2, SEZ6L2, SULF1, WNT7B, GPC3, HASPIN, KCNN4, STEAP3, SYT13, CFH, NIBAN1, GJD2, CKMT1A, CDCA2, CABP4, FCGR2C, LTF, SCN2B, HLA-DRB5, HLA-DRA, HLA-DQB2, SYT1, PBK, VWA3A, ANXA2, CRH, PYGL, MORN3, CARMIL2, SOCS1, TPX2, HOXA5, MAP7D2, SERPINF1, TOP2A, SLC47A2, GLIS3, APOBEC3F, CLSPN, CD3E, S100A3, DES, SNAI1, ADAM33, BTBD19, SOCS3, IFT56, PLAT, PSRC1, ANKRD55, CEP55, TWIST1, UPP1, CIMAP1B, MKI67, HAS2, HOXB3, SHISAL2B, MYBL2, RARRES2, LCTL, CAV1, C8orf88, IL1R1, SKA1, AMIGO2, SLC17A8, KCNV1, HOXC4, CLEC18B, VCAM1, TTR, SOD2, FAM181A, TMEM196, FLNA, DNALI1, TK1, SSTR3, CD109, KNL1, EFEMP1, LRRN4CL, ARC, FBP1, GPRC5A, NMNAT2, TOM1L1, CCNB2, HAND2, SHISAL1, SLC16A4, STAR, SCGB1D2, SRRM3, FOXD1, CIMAP3, SHANK2, RIMS2, SOHLH1, RAD54B, CRYBG1, CDC45, FAM111B, PTPN7, JCHAIN, VASN, KIF23, POSTN, HOXD13, MELK, CLCF1, RIT2, FBN3, TEAD3, CCL5, CPNE9, LRAT, CBLN2, KSR2, CLEC5A, CAMK4, SLC4A10, CISH, HOXA13, C1QL4, CFAP91, CD2, MFAP5, CRB2, CCDC18, SP100, ESM1, HOXD10, RRM2, ROR1, CEP135, RYR2, CCER2, SPRY1, TENT5B, CA7, CFAP144, SLC14A2, COL14A1, LYZ, CDKN2C, GPR65, SPAG1, CCDC89, ST8SIA3, TLX1, JHY, CD44, MAP1LC3C, SLC12A5, PCOLCE, PDIA5, SYN1, FAM114A1, COL4A1, SEMA3A, MAOB, KLK7, RAD51, XKR7, CDKN3, MORN5, GZMA, PIRT, CHRNA1, CXCL8, DNAAF3, CYP27B1, NALF1, CTHRC1, TMEM132D, GJC1, KCNIP2, RIMS1, S100A10, SHCBP1, CELF3, CRYM, TMEM71, ELAVL2, CLIC6, CP, SPATA17, PPP1R42, SCIN, CLVS2, WEE1, NSUN7, SLC47A1, COL27A1, HGF, CAMKV, NEXN, CIITA, RHOD, GNLY, NCAPG, DLGAP5, GBP2, RASSF10, PIPOX, GPR22, CDC20, CNTN4, CRTAC1, SAA1, DPYD, HOXD9, STAC, NGFR, IQGAP2, PNMA6F, NEFL, CLEC17A, KCNS2, DNAI3, TMT1B, VSNL1, BARHL1, FZD2, LTBP2, ATCAY, SPOCD1, CCK, SLC13A4, VIP, CXCL11, NEK5, SEL1L3, LHX5, TFF3, KCNK3, UNC13A, TSPAN31, CFI, SYCE1, RDH10, CD74, EVC, C1QL3, GRB14, ASPM, HOXD4, MARCO, SHROOM3, CDK4, CLIC1, S100A4, MET, GSAP, DEPDC1, ETV7, C2, CARTPT, COL15A1, DDIT4L, MFAP2, B3GNT5, RPE65, VWC2L, TEAD2, ANKRD53, ST6GALNAC2, COL1A1, BDKRB2, PDLIM1, BIRC5, CTXN3, ESPL1, KIF20A, ANXA1, TCIM, IGFBP5, SNAP91, LAMC1, LCN9, TBR1, SGO1, OTOS, PTCRA, IRX5, AJUBA, SKAP2, KCTD16, KIF2C, HK3, TFCP2L1, GFRA1, CD300LG, RBM47, ITGB4, HTR1A, WDR62, TLR2, ANGPT1, TNFRSF11B, FABP4, FSTL1, IGSF9, ATP2B3, OGN, FCGBP, PRKCG, HECW1, NRGN, CFAP276, RBP1, DERL3, CDK2, SERPINA5, CAMK1G, GABRB2, MMP7, COL4A6, MMD2, HOXA4, EMILIN1, STYK1, KRT222, CCR5, PTGER4, CASP4, CDC25C, COL6A3, ATP8A2, SLC30A3, CEP112, ADAMTSL4, ADGRE2, PHYHIP, CCDC146, EXO1, LOXL4, RYR3, CBX2, GDF15, TYMS, C5AR1, SERINC2, CARD16, COL5A1, DLGAP2, BCAT1, TCF7, ANG, IL6, LSP1, OLFML1, TAFA1, SMIM18, CD101, CXCL9, THBS4, C11orf87, SYT4, SLAMF8, PLEKHA4, TRPV4, MAL2, HPCA, S1PR3, VAV3, SYT16, ABCC3, COLEC11, TP73, COL21A1, ARHGAP11A, SCX, CACNA1I, MYOD1, COL22A1, ECHDC2, TTK, NEK2, CORO6, AQP1, PTTG1, FCGR2A, WSCD2, PINLYP, IGFBP2, NELL1, HSPB7, DMRTA2, ANXA2R, TAFA2, TEKT2, EMILIN2, NAMPT, FOXM1, DLEC1, CLVS1, CFAP61, PRMT8, OSMR, LUM, SRPX2, FOSL1, AR, ROPN1L, KCNH7, SVOP, PRR32, ZNF560, CD163, BATF, H2AC11, RSPH1, SH2D4A, TREM1, FLNC, FAM110C, MYBPH, GABRA5, HTR2A, CXCL10, HMMR, SV2B, IRF6, NDC80, CNNM1, S100A11, GRIN1, HOXA9, FKBP9, HS3ST1, AURKA, PTGS1, EFHC2, BCL2A1, CHI3L1, SHC3, MS4A6A, CFAP157, TEKT1, ALPK3, RGS16, NSG2, GINS2, PLEKHG4, THBS1, KIF14, CXCL13, B3GNT7, CHGA, ZMYND10, CENPA, NDNF, C1S, F3, APOL4, HLA-DOA, MYO5C, PROM1, DYNLRB2, TAGLN2, RGS22, OLFM3, DLK1, WNT10B, PRC1, P3H2, RUBCNL, SPMIP4, CFAP96, RGS7, COL1A2, PTPRR, CAV2, OTX1, CDK1, H3C6, HOXA2, SFRP4, IQSEC3, KDELR3, GDPD2, DRC7, CFAP43, TGIF1, CCDC81, H2BC8, PABPC1L2B, LRRTM4, GINS4, EN2, DEPDC1B, IL13RA2, DPEP1, CAPS, INMT, SMC4, CFAP141, DRC1, AMZ1, GDA, CAPG, PLBD1, SERPINH1, RBFOX3, FOXJ1, COL6A2, C1RL, FOXD3, MTUS2, NEURL1, APOL1, ARSI, DDN, SAMD9L, LRRC46, INA, SPATA18, CHRNB2, COL12A1, LGR6, RXFP1, FZD6, SPC24, GPR82, PI16, NEUROD6, HOXC10, GDAP1L1, COL3A1, HLA-DRB1, FGFBP2, CCN1, MYOF, VNN2, ADAM12, SH2D5, TMEM130, GEM, MRC2, CHGB, APOC2, GCK, CABP1, TUNAR, NPNT, LIF, OIP5, CCNO, PDGFD, PRR29, ARAP3, HPD, FAM180B, MMP14, GPR84, TNFAIP6, TUBB6, GBP1, STIL, FANCD2, SCN7A, MFAP4, PLA2G2A, MBOAT1, EEF1AKMT3, STMN2, DRC12, HSPG2, EMX1, SSTR2, ZFR2, RAB3A, CES1, CHRM1, KCNT1, BEST4, ABCC8, HLA-DQA2, CENPK, CA3, DACH2, NCAPH, SDC1, CD248, CFAP300, F13A1, ITGA2, SLC17A7, UBE2C, GAPT, DTL, GTSE1, PDPN, SKA3, CDCA7, PTPN5, EVA1C, GNG12, HAMP, WDR38, GLI1, MGARP, C1R, HRH3, PIMREG, FAM163B, EYA4, TC2N, FANCI, SCRT1, CD3D, SLC35F3, DRAXIN, MTTP, TNNT1, TMEM271, ANKRD45, SPAG4, C7, FXYD7, SERPINE1, LOXL2, TYMP, EMP3, MYH7, CCDC40, ACTN1, TRPM8, HOXB2, BRIP1, RAB42, UPK3A, CHAF1B, HLA-DQB1, AVIL, EMILIN3, MCUB, LOXL1, GPX8, COL5A2, SERPING1, PCLAF, PITX1, RIIAD1, PTGFR, MAN1C1, CKAP2L, LRRC66, IL4I1, HOXA3, OTOG, VWA3B, H2BC11, KIF18A, ARSJ, CENPE, NUSAP1, IBSP, TEAD4, FAM20A, NKX2-5, SMIM43, PSD, TAFA3, GLP1R, ARTN, TESPA1, MOXD1, C10orf105, DDIAS, MARVELD1, AEBP1, COL4A2, SERPINA3, E2F2, CASP1, CALY, NRSN1, MPPED1, SCN3B, MSR1, LPIN3, EGR4, KLHL4, COL8A2, NHLH1, CHI3L2, CPLX1, PDGFA, NPAS4, SOWAHB, RIBC2, FN1, CDCA8, OSR1, MYZAP, POPDC1, SLC2A10, HTR5A, CD69, SDC4, ELF4, TCAF2, F2RL1, GRM2, TNFRSF8, LOX, IL2RG, FABP5, C7orf57, TSPAN2, SCGN, C6orf118, ADAMTS14, GRM5, MMP9, TICRR, ADAMDEC1, RBFOX1, HLA-DPA1, DNAI7, NUF2, PLAU, MCM10, UNC79, FGFRL1, CREG2, C3orf80, RIBC1, PDZK1IP1, CNTNAP5, COLEC12, CCNA2, ABCA4, CA10, GBP3, TEX26, TRHDE, HOXD8, KCNS1, HCN1, MCF2, PODNL1, TUBA1C, MSN, CDK5R2, HSPA6, RBP4, PAPPA2, OCIAD2, GABRA4, MND1, RGR, FPR3, MCHR2, SP140L, SCN2A, DYNLT5, ASIC2, L1CAM, GAS2L3, XAF1, ACTL6B, DNAH9, SLC17A6, CCN4, HFE, HOXA10, LATS2, CD58, F2RL2, FBXO17, CDK6, KCNB2, VENTX, IGFBP3, KCNC2, CHRNA2, NGB, ALOX5AP, SLN, FADS6, PTPRN, CFAP107, SHISA9, CCNB1, SNAP25, STC1, COL11A1, MAPK15, MMP24, RAD54L, DEFB124, SEC61G, EN1, ARL9, FCGR3A, E2F8, CENPU, SNCB, OLFML2B, SOCS2, SBSPON, MYT1L, PLAUR, GABRD, CDC6, TENT5C, EFEMP2, EFCAB10, CDH9, CYP4F3, TMEM151B, WFIKKN2, CCKBR, PLSCR1, CDH18, GABRG2, DNAI4, KLHDC8A, RSPH4A, FOLR1, MARCHF11, MBNL3, SERPINA1, AMER3, CNPY1, VIM, CELSR1, HP, TNNT2, TIMP1, FAM81B
